Source: Rummagene, which extracts columns of genes from supplementary tables. Genes are given as human symbols even where the study used another organism, and not in the table's order.

Genes (200): TRPM8, PCDHB12, MYO3B, KRTAP4-1, TRIP6, PILRB, JUP, NAXE, ANKLE1, SYN3, ZNF99, ECPAS, SHISA3, CELA3A, ARHGEF10L, CD200, UGT1A5, FHIP2B, NEB, SCN4A, MUC5B, SLC14A2, RPS6KA2, KLK13, MARCHF10, NKPD1, UGT1A3, GPR37, OBSCN, SLC35E2B, MUC6, CHIA, VASN, CEBPE, XIRP2, ZNF497, LRP2, PRAMEF1, HCAR3, ADGRV1, WDR18, DST, HYDIN, ASTL, AK9, TMEM39A, NOM1, FAHD2A, DCAF6, PGBD5, DEPDC5, KIAA1210, TMEM214, MRPL9, OR2T29, CCDC157, ZFPM2, C7orf57, FAM86B1, CXorf58, MRO, PDE4DIP, STK36, MYO7A, RNF175, CIITA, PER3, PLEC, LTN1, PCDH8, COQ8B, TNRC6A, IL40, PCDHB8, CD33, CD248, KIF18B, ICE1, CYB5R2, POTEG, HIBCH, IMPG1, KRT15, GPR85, MTHFR, MAP1B, CENPC, OPRM1, SLC12A4, ERAP1, ZYG11A, IGFN1, PIKFYVE, PPL, PCDHA4, HRNR, TTLL6, KIAA0753, CLRN2, TXLNB, TNRC18, ACAN, A2M, SLC4A5, EXOSC7, PYCR3, SEC14L4, SH2D4A, PGC, MNS1, TSHR, SCN7A, MYO10, BTBD17, FHL5, UMODL1, VCX3A, SPATA31D1, ROCK2, ALPK1, IL23R, ITSN2, SPATA3, ARMC5, ADAMTS17, UPK3B, APBB2, ZNF667, MYO7B, PCDHA8, CAST, ZNF729, INHA, FUS, LPA, TIAM2, NBPF10, NEBL, ZNF208, CPB2, RADIL, MANSC4, GARIN1A, XG, B3GNT6, ALDH3A1, MROH2B, RUNDC3A, MUC2, PRR21, RYR3, PCLO, ANKRD36, SBK2, ENO3, DNAJC30, SCRN1, DNAH6, IFT70A, OR6B3, BMS1, NCOA4, MUC4, NUDT19, SLC12A3, RGPD4, FAT1, TTN, GTF2E1, ZNF568, TNN, EOLA1, PLEKHO2, A2ML1, OR1A2, GSDMA, GAB4, SPHKAP, IFITM5, GSTP1, MUC12, ATG4B, RGL4, TAS2R31, SLITRK4, ZNF805, ITPR1, KRTAP10-2, SAXO2, CLEC18C, DYNC2I1, AEBP1, ACD, TPSB2, KRT3, LILRA6, ZNF446, SLC67A2, PCDHGA7, FAM110D
Column: Table_1.xls-Sheet5-Gene_refGene
Caption: SNPs in A549+Cd cells and 50,887 SNPs in A549+H0 cells ( Figure 3 and **Supplemental Data 1**)  Click here for additional data file

Genes (7): KIF18B, FAT1, MUC4, GSDMC, SKA1, CKAP2L, KRT15
Column: fonc-11-654687.nxml--Up-regulated
Caption: to migration; 85 up-regulated genes ( Table 4 ) and 47 down-regulated genes ( **Table 5**)  Differentially down-regulated genes associated with cell migration and invasion ability in A549+Cd cellsMMP19SVEP1FBN2EDIL3MMP16CD248CCBE1FSTL4COL13A1COL12A1ICAM5MSLNVEGFATENM3ITGB3BMP2DLC1IL32FPR2CNTN1COL4A6CLDN16

Genes (24): SELPLG, PTK2B, EFHD1, SYT1, ACKR3, WNT5A, ANXA8L1, HAPLN2, CCN5, CYP1B1, CDH2, EFCAB12, ITGBL1, PC, FAT3, HAS2, CCN1, EFEMP2, CLDN4, FOXC2, EFEMP1, CD226, THY1, NLGN1
Column: fonc-11-654687.nxml--Gene

Genes (22): MMP16, ITGB3, CNTN1, COL12A1, SVEP1, ICAM5, FBN2, CCBE1, IL32, FSTL4, MMP19, COL4A6, MSLN, CLDN16, BMP2, FPR2, VEGFA, COL13A1, DLC1, TENM3, EDIL3, CD248
Column: fonc-11-654687.nxml--Gene_1

Paper: PMC8631903
